Paper: PMC7490524
Source: Rummagene, which extracts columns of genes from supplementary tables. Genes are given as human symbols even where the study used another organism, and not in the table's order.

Column: main.nxml--Gene
Caption: opposing, functions from their canonical counterparts30, 31, 32, 33, 34, 35, 36, 37, 38 (**Table 1**)  Examples of Novel Splice Variants Expressed in HCC and Associated Cellular PathwaysBIN1CCDC50INSRKHKNF2NT5ENUMBRCAN1TLL1
Genes (9): TLL1, BIN1, CCDC50, INSR, NT5E, KHK, RCAN1, NF2, NUMB
